Paper: PMC3908915
Gene lists read by software from the paper's tables and supplementary files (Rummagene). Names were converted to human gene symbols, whatever the organism studied; row order is not kept.

Column: v1.xml-Table_3-Unnamed_2
Genes (20): NLRP12 MEFV RNASEH2C LPL FECH MTSS1 POF1B CYP1B1 SLC2A10 MPL POMGNT1 KLF11 WNT10A TYR HBB CERKL NKX2-5 RP1 NLRP3 UPB1
